Paper: PMC4498621
Source: Rummagene, which extracts columns of genes from supplementary tables. Genes are given as human symbols even where the study used another organism, and not in the table's order.

Column: pone.0132529.s003.docx-0-Gene_symbol
Caption: tested for co-segregation with disease in the rest of the family by Sanger sequencing (**S2**)  Summary of novel exome variants found to co-segregate with disease in the family trio (Fig 1).(DOCX)  Click here for additional data file
Genes (13): ADGRV1, CCDC71, CD248, CDSN, EFEMP1, IGFN1, IRGC, LRRC8B, MUC16, RIF1, RIT1, SHANK1, TRMU
